Paper: PMC12315878 (part 1 of 13)
Source: Rummagene, which extracts columns of genes from supplementary tables. Genes are given as human symbols even where the study used another organism, and not in the table's order.

Column: 1887.nxml-Table_2-of_background
Genes (8): ZNF143, SREBF2, NRF1, TP53, THAP11, ZBTB33, MITF, SOX10

Column: Supplemental_Table_S12.xlsx-CapSTARRseq_Genes-Unnamed_3
Genes (59): JUND, KLF15, CEBPA, CEBPB, EBF1, ALX3, ARGFX, EGR1, BCL6, TEAD1, MEF2C, ATF2, CLOCK, MEF2A, CEBPD, BARX2, FOXP2, ATF6, BATF, CEBPG, FOXK2, ETS1, CUX1, BACH1, FOXP1, E2F4, FOXN3, BHLHE22, ATF3, ETV6, ATF7, BHLHE41, CUX2, CREB3, CTCF, CREB3L4, ETV1, CREB1, ATF4, BACH2, ARNT2, ARNT, ASCL1, CENPB, EHF, E2F1, E2F7, ELF1, E2F6, NFIB, DMRTA2, FOS, CREM, BATF3, AR, KLF3, RORA, BCL6B, E2F3

Column: Supplemental_Table_S12.xlsx-CapSTARRseq_Genes-Unnamed_4; Supplemental_Tables.xlsx-Table_S9-Unnamed_4
Genes (2275): RAB11FIP3, AHNAK2, PCDHGA10, ARRDC2, AGAP3, EIF4B, MAPDA, SLC8A2, MED25, JUP, POLR1E, SH2B3, PASK, SRRD, SHF, DUSP14, SPATS2, CELF5, EPHA10, CACNA1I, PLEKHA7, SLC26A8, CELF1, KCNB1, IREB2, CD226, LUC7L, ZFAND2B, YPEL5, ELFN1, TGFA, STK25, CH25H, RRP12, GLTP, TANC1, QSOX2, PEX14, PTGR2, ACTL6B, DRC10, TCHP, IFT46, CBX1, CSTPP1, RABL2B, TSC22D2, NEFM, CLEC2L, GPM6B, PPL, TRIM73, PHYHIPL, PLD3, HRH1, NEDD1, CPSF7, SURF6, KBTBD11, SPACDR, PSAT1, JPH4, VRK3, BTG2, BRAP, NKIRAS1, GALNT9, NCDN, SLFNL1, SDF4, LRRC20, KCNC2, CD40, PYCARD, LIX1L, AKR1E2, INPP5E, TBC1D1, OGFOD2, ATP2B4, INCENP, PKIG, VPS54, STK16, CNPY2, RUNX1, TRAF3IP2, CHST5, MT1M, TRIM8, NME2, MRFAP1L1, HPCA, EIF3K, CRB2, RAB5C, PEX10, SRGAP1, UBQLN4, SLC1A2, CNOT7, PIK3R1, NCOR2, BAG4, IGDCC4, DPT, TEC, ADAMTSL4, SET, ZRSR2, AKTIP, RNF10, CHKB, MYO9A, SORBS1, MAGEF1, HMGA1, SPRN, GOSR1, COBL, KLC2, ATE1, ENAH, SRRM1, ZNF586, CIT, FBN2, TMCC2, DDX60, PLCD1, WIPF2, TJAP1, CARM1, MYPOP, MT1E, CDHR2, INSR, FBXW7, CALM3, DCLRE1B, TP53TG5, STK17A, PSMD14, BIVM, CAMTA1, GBA1, HEATR3, TTC5, SLC44A3, WDR12, ISG20L2, PACS1, PKNOX2, MYO10, UBXN2B, RSPRY1, FKRP, PHF23, ATP1A3, CCND2, ARID1A, HSPH1, TSNAXIP1, PAK6, KLF16, RANBP10, RAB40C, CRELD1, REEP1, RBPMS, LSP1, KLHL26, NIPAL3, CPLX2, PPP2CA, ARHGAP5, ATF7IP, SERPINB6, SNED1, PFKM, STX16, VAMP1, PNPLA6, ZNF783, ADAM9, ANLN, EEF1A2, ERF, QTGAL, MEIS2, SLC15A3, MTHFR, MFHAS1, SLC6A9, SPATA2L, UBE4B, HIP1R, SPEG, CXXC1, PLEKHO1, TBC1D22A, TTC17, BCL6, PPP3CB, SEMA6A, TTC39B, TAP2, PYROXD2, SOX12, RYK, FCHO1, SUGP1, ANKRD13A, CLN8, POLR2F, PPP1R16A, TUBA1C, CKAP5, ATP6AP2, TSHZ3, SPAG9, HES4, GFRA2, WFDC10B, HNRNPL, ENHO, PEX19, TP53RK, PGCKA1, UNC93B1, FYN, USE1, ZFHX4, CCDC78, CBL, SRCIN1, TRIM65, EMILIN1, KLHL7, GNL2, TFIP11, DNAJB11, ZDHHC22, CLCN7, RBM23, MLXIP, PSEN2, PDGFRB, SYNJ2, KRI1, ZDHHC11, SYT3, NUFIP2, ZNF133, TMEM132C, LRRC28, SLC4A2, SSRP1, EED, DET1, NCOA6, RAB26, MICALL1, NECAB3, PPP2R2C, DOCK4, AVPI1, RASAL3, TMED9, GPR107, PACSIN1, BRI3BP, FBXO34, PLA2G6, CFL2, SYCE1, KHSRP, RHOB, TUBA8, ZNF146, TMPRSS9, PCDHGA1, NOXA1, NUAK2, ARRDC3, SMARCA5, SPG11, NEIL2, BLOC1S2, MACF1, DEPDC7, RHBDL1, ATP11A, CABP1, SEC63, RALB, SDCBP, CIB2, DCAF15, MATK, TOM1L2, LRRC69, TNFRSF1A, NHSL3, PNPLA5, ENPP6, ENC1, UBE2T, PMVK, DTX3L, RTN3, TTC1, DAZAP1, PARD3, NPR2, MAGI2, KIF1B, SREBF1, PSME4, CDKN1C, C14orf93, CCNL2, TRAK2, DDX51, AGPS, HAUS3, TOB2, ABHD14B, NKAIN1, SLC7A7, GRIK5, PLLP, EIF5, ATP9A, BCL2L15, ZBTB37, PHC2, SEMA6C, ZMYM1, ZNF2, ZNF211, PI4KA, XAB2, DLG4, TBCD, PELP1, PGLS, PI4KB, SPSB3, FBXW10B, AMIGO1, ZNF362, APOL1, C12orf76, ARK2N, SHROOM3, MYH7B, AIF1L, FBXO17, PCDHGA3, WDR54, PLTP, SLC17A5, STX1A, MORN3, NCALD, CSNK1G1, CREG2, KIFAP3, NEK6, CPPED1, PIP4K2B, CELF2, DFFA, CCDC47, GRM1, CHST3, SH3TC1, TMTC2, CPNE5, CAMK1D, HELZ, RNF26, ELOF1, TNRC6A, DDOST, MEIS3, CD244, UBP1, RANBP6, VMAC, RBM19, ADAMTS10, PEA15, POLH, EZR, FUS, GPR26, INO80C, PEBP4, STX1B, TMEM8B, LY86, HHIPL1, GPATCH4, NFKB2, MFSD11, ABLIM1, CEP350, SKP1, TMEM198, ARHGEF4, S100A11, ANXA4, FIBP, TJP1, CRHR2, MDC1, EXOC4, ZNF521, KIAA1671, LPGAT1, ZBTB20, NTN4, TMEM106C, PIP4K2A, LAMC1, MKRN3, CHD5, COMMD3, EIF3L, PNMA6A, GABRA4, PNMA2, GCHFR, ITGB8, CSF3R, MAP6D1, HAPLN4, SMOX, GNL1, MAL, ZNF708, ARFIP2, HECTD2, PTMA, BRD10, TNFRSF13C, MMP14, GMCL1, ZNF565, EIF3D, FAM53A, QRICH1, MAPK1, PACSIN2, NPAS3, ZNF513, WNT10A, ARFGAP2, CPO, BOP1, LRRC37A, KSR1, NDOR1, CASP2, ARL6IP4, KHDC1, SLC46A1, C19orf47, ZBTB7B, CDC14B, SAP25, PDIA2, TMTC4, PHLPP1, FLNA, FAM81A, CLU, FADS1, ANKRD35, SNX1, TBC1D13, GPR61, ZNF821, FLOT1, TTC39C, ZNF233, PAPOLB, RPUSD1, PSMC3IP, DOCK1, CARNS1, PGD, BMF, REEP5, NEDD4L, NFASC, LTBR, ERCC3, RAPGEFL1, BAZ2B, PLEKHA2, MPP7, SEZ6L2, SLIT1, ZNF575, FHOD1, CDK5RAP2, NDST2, HYCC1, ZNF57, TRIM69, TBC1D22B, MAEL, PCDHGB5, AACS, RHOF, CALCOCO1, SPATA13, CLSPN, STK11, OSGIN1, ENOSF1, DPCD, RANBP3, KLHDC4, SYCE2, HYI, MYADM, ZNF608, CALD1, PDPN, SETD4, PRKAG1, GPT, MAPRE3, GMPR2, ARHGAP1, SGK2, ACOX1, PSMD9, TCTA, SLC75A1, TLK1, OVOL2, MAPK6, SETX, ZNF3, MYO6, SCAI, SLC22A17, IFT38, FBXL18, MS4A4A, WNT7B, FA2H, TRANK1, PTPRZ1, SCAMP5, NAB2, SLC44A1, ZNF217, P2RX4, DNAJC10, DVL2, IFT54, DMTF1, COMMD7, PILRA, JAG2, GNA13, RAD9A, ZFYVE27, PPFIA1, C19orf44, DMXL2, ZSCAN30, NSMAF, ING4, DNM1, ZNF667, MLLT10, PRKCG, TNR, GPRC5B, AQP9, BAIAP2, IKZF4, ADAMTS14, E2F1, EYA1, LGMN, FANCA, ABCC9, RTN2, RNF20, TRIM62, MYH14, KCNC1, CIRBP, YAP1, ARHGAP12, XKR6, DCLK2, REV3L, NENF, PLCB3, DIRAS2, EIF3J, MPDU1, WNT6, SMPD1, RNF220, ZFR2, PSMB2, ASB8, ZNF74, ZNF324B, GFOD2, HMGN2, MLX, DTWD1, PRDM1, S100B, SLC44A5, MTA3, NF2, CNOT12, INTS10, ZC3H12D, STAT4, AGBL3, PREX2, TPM2, PIN1, ZNF671, POP1, PPP1R16B, P2RX5, SRSF12, KCNS2, TBL3, TRIM16, ZNF706, CTBP2, ZNF678, GPR153, KNDC1, ZIM2, CIAO1, FBLL1, PLEKHH3, REST, HNRNPA0, PSMB7, IL17RC, PGAM1, SIRPA, SOAT1, ZC3H14, SLC7A11, SPRY4, PPP2R1B, USP32, NOTCH1, CECR2, THY1, KIF1A, CASKIN2, ANKRD28, SH3PXD2B, LHFPL4, PXK, SCD5, SH2B2, MAT2A, GNG8, POU3F2, ARHGEF10, PHF12, PSMA4, RYR2, CTDSP1, ENPP2, CRMP1, FNBP1, FAM178B, NCKAP5, IL12RB2, FZD3, DUSP1, ZNF772, PPP3R1, KCNJ10, GAPDH, SOX10, TG, CWF19L1, RAP1GAP2, KAT2B, ASAP2, OSCP1, SCRT1, ZBTB4, HPS1, KIF22, NECAB2, SMYD5, TRIP13, ANKRD22, NIPAL2, CNTFR, TRAF4, PBX4, EFCAB6, IL12A, KIF17, LTBP2, API5, AGA, ITGA2B, TDO2, ADCY9, DLG2, DEF8, QTMAN, EWSR1, LGALS3BP, MYL6B, RPGRIP1, NLRP12, STT3A, WDFY2, RBPJ, ACHE, RAPGEF3, IGSF3, MOSPD3, CRTC3, CHTF18, HSPA2, SASH1, FGF11, JSRP1, RECQL5, DNAJC27, SMAD1, CAPZA2, PSD, BRD9, SLC6A1, NCAM1, ATG9B, STAU1, KCNIP1, LMTK3, NUDT16, CNIH4, RIN3, FOXG1, YWHAG, CHIC2, GAB1, TTLL12, SERP2, SHISA9, CDC42SE2, PGP, GBGT1, ADAM15, ZNF385A, SLC16A9, NRXN2, VMO1, TCIRG1, FAM163B, PSD3, DIXDC1, CLSTN3, KIF5A, NGDN, CBLL1, FBXO41, ARF6, DHX16, ROCK2, BTG1, PREP, CKAP4, PPFIA4, CEBPB, ZNF200, PCDHGC3, ATG9A, SENP6, ZC3HC1, BGLAP, DNASE2, MATN1, EFTUD2, KDM2A, RAB11FIP5, ERAP1, ZNF672, SLC22A15, HCRT, RSPH3, SH3BP2, FAM89B, CAMK2G, ABHD6, RFX8, AFMID, GIPC1, PTPRN, ATP6V1E1, NTRK2, PODN, DNAL1, MS4A7, MIER3, TRIM45, FBXL19, EPHX1, MAP4K5, SEMA3B, ABCA7, HYCC2, STEAP1, TSC1, PFDN2, PRKAA2, PNMA3, FAM76A, AHDC1, FABP7, OSTM1, SGK3, PRKAG2, MLXIPL, CASKIN1, VEPH1, MMP24, TLR10, SUN1, THRAP3, KPNA5, DSCAML1, TBL1X, ARHGAP31, SF1, PPM1F, TRPC4AP, SRD5A3, POGZ, AS3MT, TRPS1, TIGD4, MAPK9, DLK2, EBF4, ZFP91, MLLT11, DUSP8, PIGH, ACVR1B, RGS9, CHAC1, DDX6, PPP3CA, NCBP2, TRIM54, ADAMTS4, B3GNT5, KIFC2, GLT1D1, JTB, PPM1G, SEMA4A, PPIP5K1, SDR9C7, PHLDB1, ESYT1, MADD, TIGD5, DPM2, ITPK1, TMOD3, TPST2, RAPGEF6, B4GALT2, IGSF8, RNF13, NEFH, CSPG4, HOOK2, CABP4, PAAF1, SUFU, ZIC5, ST3GAL3, CRYBB2, BIN1, ICAM5, ARPP19, ATP13A3, KLF15, TGOLN2, SNRPB, ALG3, ZNF397, NIPAL1, LMF2, MSI1, MORN4, SNX33, S1PR3, GLI3, IKBIP, AEBP1, ASCC1, C20orf203, TMEM231, TFCP2, RGS3, TNRC18, ZNF697, VASP, KCTD7, PEAK1, CDC6, GNB1L, ZNF512, PGBD1, PPP1R10, MS4A6A, REEP2, ENTPD6, SGTB, KIF13A, GNB3, PADI2, RASD2, SUN2, ZC3HAV1, TOR1B, MFNG, ZNF750, JAKMIP3, HK2, MORN1, CCDC159, PTK7, HAGHL, TNFSF13, WDHD1, SERPINB1, TCF7L1, PTPRK, WWC1, CYTH4, PRUNE2, ST7, CDK18, MYO15A, ZNF219, KLHL25, XTBD1, CDC42BPA, SLC13A3, ZGLP1, CELF3, SON, NEURL4, CTXN2, ZNF423, EDIL3, CBY1, SULT1C4, FAM91A1, DNAJB12, SAT2, C3orf18, SYNPR, GABBR1, NEURL2, LCP2, PITPNM1, SENP1, RAI1, NOLC1, TRPV1, CNTNAP1, PSMC1, RNFT2, PARD3B, GNAS, SLC31A2, ZNF235, SRRM4, PPID, ST8SIA5, IPPK, PHRF1, MALT1, PACSIN3, NBPF10, MAPK13, GRIN1, SNPH, CHGA, RBM47, STK33, ORC6, NMNAT2, FCHSD1, TFR2, NPC1, GGCX, FCER1G, ATP1B2, FNIP1, GABRB3, TSPAN8, SSR2, KCNJ8, RSBN1, ZNF687, RNF40, UBAC1, ZNF75A, GPAA1, DNAJC14, DNM3, UGCG, VAPB, MCAM, BCAN, CSPP1, ZBTB48, HS1BP3, ENO1, NEURL1B, MAP6, PBXIP1, AMOTL2, UBXN11, DMKN, ZMYND10, NME7, LUC7L3, CTNND1, SSNA1, SLC26A4, B4GALNT1, ARHGEF25, CBR1, HABP2, SGMS1, LEFTY1, TAS1R1, ACD, NUP210L, IQSEC1, KCNK10, CMTM7, ACAP3, SNRNP200, CEP68, DNAJC25, ACYP2, RBM38, LUC7L2, GJB6, TTLL9, ANAPC13, RNF14, IQCK, CLDND1, NASP, LRFN1, ST3GAL1, MAP1LC3B, ZDHHC7, KDM4B, STX18, TP53, SHMT1, ATP6V1C1, GABRA5, DDA1, RAB6A, MAP3K10, GYG2, GOLGA7, APBB1IP, ANKRD12, PRRT2, CEACAM19, GABRG3, SIDT1, CCDC24, SUB1, RBCK1, TRIM26, PON3, CCNB2, FSIP1, ST6GALNAC4, MGAT5B, HMSD, SIRT6, DUSP7, FAM194C, TBCB, SPATA22, YTHDC2, DAPK2, CDC34, ZNF229, EYS, INHA, THRA, SGSM3, NTNG2, SYT7, ZNF334, ISY1, DHDDS, SLC35F5, VCL, C10orf90, EVI5L, NTN1, SVEP1, SLC1A4, PRAM1, BMAL1, BRSK2, GPR162, SH2D5, MERTK, PRR5, HNRNPUL2, MAD2L2, RTN4RL2, SRRM5, CDCA4, PMP2, ARAP1, DIRAS1, CCNI, CAPN11, ANKRD46, KCNK4, MAG, NQO2, METRN, TBPL1, ANXA6, SH3GL1, MYO1F, CATSPER2, RNF208, IGFBP7, SUMO1, DYNLL2, PAPSS2, COL16A1, COLEC11, RASA3, ZNF420, UCHL5, TAC3, RASSF7, NCOR1, LIFR, METTL3, TRIM46, NARF, CD72, REPS1, IGSF11, RALY, FAM131A, CLSTN1, TLR1, MED19, CUEDC1, ERRFI1, STAMBPL1, GSTA4, MBD4, KLHDC8B, CROCC, MAPK8IP2, ITCH, TLR7, PPM1B, CLDN15, RGS20, CACNA1A, LHX2, PLEKHG2, SYP, HRH2, NEK9, SURF4, ZNF277, HTR3B, TUBA4A, GXYLT2, FOLR2, IFI6, HMGCR, SLC16A8, DOCK7, ELMO2, ZNF558, NWD1, OR14I1, ESRP1, SLC35F1, ZNF274, CCDC25, DOC2A, RNPEP, RAD54B, AP1G2, CNP, ZGPAT, HSPG2, ZNF410, EXOC2, ATP13A2, SYNC, MYO18A, DCAF17, DTX1, PDE4B, TP53BP2, ATXN7L3, ZNF136, NEK3, MPPED1, LRCH1, CLDN12, SEMA4F, ATAD2B, ARAP3, HECW1, KLHDC8A, MYO1B, SGK1, MAPKAPK3, CLASP2, FDFT1, CA14, KATNA1, ZNF185, FARP1, STX4, C1QTNF4, RSPH9, TMEM50B, RIMS4, ATXN7L2, RAB2B, CAPS, SERPINF1, CPNE9, ASPHD2, HSD17B1, NAT14, RNF25, GPM6A, LLGL2, DPF2, SV2A, LDB3, PLIN4, LEF1, ITPR1, TRPV3, SLC1A6, FBLN7, DOT1L, WDR31, SEMA4C, ADNP, PARP6, AXL, TGFB2, GTF3C2, PTP4A3, CDH8, DCTN2, CLMB, RBBP5, FKTN, ZNF555, HSD3B7, RHBDD2, ZBTB43, MUC1, PRDM11, IRF2BP2, QKI, AMPD3, MTMR10, NPHP4, FMNL1, PRMT8, DHRS3, SERINC3, CASP8AP2, TGFB1, TARBP1, DCLK3, TMIGD2, NAPB, CALM1, LRRC1, RASA2, SNX32, SURF2, CDK3, ZHX3, GAK, B4GALT7, CHADL, NAA40, HIP1, PITPNM2, IFNAR1, GLUL, NOP2, USP20, ATG2B, SBNO2, INF2, ZSCAN23, QPCTL, IFNGR2, DNTTIP1, AGAP1, MCTS1, KCNN1, COLEC12, SGIP1, DDX17, EPB41, GHDC, GDPD1, CAPN2, TMC6, PHGDH, STRBP, SLC7A8, MCF2L, DCX, LY6E, CHST6, THAP3, C19orf38, BCAP29, VEGFA, PIGV, TTC3, POU2F1, ALOX5, OTUD5, G3BP2, ZBTB46, SMAD4, ACRV1, RADIL, SLC9A5, APH1B, SULT4A1, SPTBN4, FGF17, RBM8A, NMI, HTT, SMARCC2, EFNA4, COL8A2, VKORC1, SRGAP3, GAB2, TCTN1, LPL, USP47, STRN, SKAP2, EPN2, NBL1, EYA2, ARHGAP39, ALPL, ADIPOR2, VWA1, PNMA1, PCBP2, NEFL, CACNA2D3, ARL15, FICD, ANAPC16, ABR, KIF3B, FARP2, KLF13, CRADD, SLC45A4, ANGPTL4, SIRT2, IL10RB, SPMIP3, EFNA3, RTN1, NETO2, CYB561D1, YPEL3, SYTL5, SLC30A5, CLTB, PPP4R2, PDE4A, NRGN, TRAPPC9, EDC4, WNT10B, SPESP1, NDRG2, USP24, FRMD5, RAP2B, TRIB3, NPC2, CRYAB, OR2T11, TULP3, ARHGEF40, FANCM, ARHGAP21, ANKS3, PSRC1, TMEM170A, NUDT16L1, SFTA2, SLC6A17, FRMD6, GALK1, PTPN1, MITF, ZNF506, JMJD4, MAST1, ZNF500, PARP9, RNF216, TRDMT1, CPNE7, SLC12A5, CCDC6, CXXC5, ZNF700, PHF3, ROBO3, RAD51C, TMEM132B, SLFN11, ARHGEF2, PHF21A, EHD1, SLC12A9, ATP6V1D, DPYSL3, CORO6, SFI1, SF3B4, ZNF76, ADA, PICALM, CCDC57, E2F6, PCLO, KLHL24, DIP2C, ELMOD3, CREB5, UBL7, ERGIC1, SLC4A10, PTP4A2, CCT3, MT1G, ITGB1BP1, RAB43, SUPT16H, TNFRSF10B, SIAH1, CAMLG, ZIC1, ELL, TUBB2A, RNF24, PMP22, CACYBP, VEZF1, SLFN5, LAMP2, CHUK, FOXM1, SORL1, PPIL4, MYLK4, SPIN3, ZNF471, TMEM179, SLC4A7, ABCB9, ST6GAL1, SERPINE1, ENOX2, SECISBP2L, ACTR6, ATAD3C, CUBN, IFT140, ZFTRAF1, PCNT, FES, FNDC5, KDM1B, PTGR1, HPCAL4, ZDHHC5, ADD3, LRP1, RAB27B, ZNF709, LYNX1, SH3BGR, PCYOX1L, SCLY, SLC38A1, TRPV2, PTOV1, CAB39, ZNF207, CHD7, RPGRIP1L, BOD1, MEF2D, NDRG1, FXR2, GALM, TANC2, RIC3, FBXO10, CDC25B, ADORA1, MMS19, CCDC134, SLC35A2, TSC22D4, SLA, GRK4, WDR20, CPM, CDH22, ZNF609, ADIPOR1, NMNAT1, HAPLN2, MC1R, PGM2, APPBP2, USP54, B4GALT4, GLIPR1, USP51, EIF3B, IFITM2, RFX4, CALY, SHBG, R3HDM2, TP53I11, PANK1, AQP4, SNAPC4, SMAD6, RBM34, TYW3, ITGA3, GJA1, CDK5R1, NUP160, NTRK3, THOP1, ADPRH, CDKL2, UBIAD1, APPL2, CRTAP, ELAVL2, MYO1E, TBC1D17, AP2S1, TBL2, TRIL, FBXO27, DAB2, PFKFB3, TCP11L2, ITPKB, MIDN, TTC33, SGSM1, RGS19, PCBP4, SYNPO2L, HMG20A, CSGALNACT1, SCARA3, SRPK3, SERTAD2, NOS2, ITGA7, LHPP, GLI2, STARD10, RELT, DICER1, PLEKHH1, SH3BP1, SYT13, ZNF441, GOLM1, IMPA2, TTC23, TCOF1, SNX31, RANBP1, ADISSP, GMEB2, MT1X, DUS1L, MTMR4, PCF11, PACS2, CX3CL1, CCDC28B, DYNC1I1, SRCAP, ATP6V1B2, NRN1, SNAP47, C5orf34, RHOJ, MCTP1, CYP7B1, SLC30A3, PHF21B, ANKRD52, LZTS1, CLIP3, FRMD4A, ATP6V1H, WNT9A, GPR68, GGA1, CACNG8, CPEB1, ZMYM2, ZDHHC8, KCNAB2, YWHAZ, FAM131B, SLC4A3, PIGM, DDX42, TACC3, ZIC2, SLC23A2, IL2RA, PHKG2, TSLIG1, PRR3, ARF3, PELI1, TNC, XRCC6, SPDYE5, DRC4, TTYH2, DHX37, KCTD1, OAF, APAF1, INPPL1, F13A1, STAT6, CDK14, ATP6V0A1, DRP2, TAB2, UBE2Q2, GNB5, SAFB, PSMA5, GTPBP2, STEAP2, FGF14, LBR, SIAE, GSS, SCYL1, GZF1, DOHH, NSA2, KLHL32, RABGEF1, SCUBE3, PPP2R2A, PREX1, RIPK1, TUBA1A, MANEAL, ATF1, PRPF3, ARSF, GLIS1, GEMIN6, MBOAT7, SRP68, SIDT2, ZNF621, ADAP1, DAGLA, FMNL2, SCN8A, NCOA5, PPIA, PARP12, SAMD4B, HEPACAM, CYP2E1, GABRB1, DBNDD1, PCDH15, CDH2, PDZRN4, MDGA2, TANK, ZNF283, HM13, GPR3, ZFP36L1, PYY, SLC11A1, MBTPS1, DNAJC5G, SNCB, SEMA6B, CCKBR, GNG7, SLC43A1, SEC16A, MEGF10, KCTD13, CEP250, CDKN2D, CYB561, PPP2R2D, RASSF1, CABLES1, MICAL3, PDE1B, CDR2, FBXO16, EBI3, DNAJC22, UNC80, TOP2B, KLHDC10, UNC5C, UCHL1, ZNF282, PPM1M, ANKRD42, PCDHGC5, ZNF800, FADS3, CDIPT, JAM3, RIMS2, SMG7, PTGDS, CYP46A1, WSB1, GATAD2B, KIF3C, BCAS4, PDZD8, GALNT11, LIMA1, MAD1L1, IFITM3, KCTD15, TMEM219, EFR3B, TMEM125, PDCD1LG2, IGSF9B, DAB1, LRRN2, IL34, IPO13, TPPP, GRK6, NICN1, RBM5, WRAP53, JPH3, KBTBD12, LMBRD2, LMNA, RCL1, HIRIP3, KDELR1, TUB, FBXO6, CDK10, SLC11A2, POU2F2, LGR5, NFE2L2, PPARGC1A, PTK2, ELOVL1, ZNF48, AMZ2, MMP17, SIPA1L1, LRRC25, FBXL7, HTRA4, AKT1, DNAH17, PSMG4, ACSBG1, TRIM11, YPEL2, FBXO22, KCTD10, HPSE, IRAK2, BBS2, SCAMP4, WFDC3, CCDC34, BST2, ZNF518B, SH3BP5L, EXOSC1, ARPC5L, DOCK5, CRTAC1, INA, POLR1C, COL13A1, RELL2, ERMN, AP1B1, BTBD2, SLC35D2, SLC22A23, MRI1, MPP4, SLCO1C1, AGBL2, EIF2A, EFNA5, CHST11, SLC18A1, RFX2, ATG13, MS4A14, CNTN2, CLUL1, MSH4, CACNA1C, ENTPD3, VPS26B, TMEM67, PLIN5, THAP6, MRO, RANBP9, AXIN1, OCM, DORIP1, TNFRSF14, CORO1C, MED22, PHTF1, LRTOMT, RFFL, FRMD8, CNN2, ST6GALNAC6, MLST8, PLIN3, SLC27A2, PRKCSH, NUP214, AMBRA1, MFAP3L, CDH4, MARVELD1, SLC12A4, EGR1, BAZ1B, GRN, CMTM6, SRRM3, KIF3A, SH3YL1, LPIN1, RGMA, FEM1C, DGKA, HEXB, ETS2, VSNL1, MEPCE, PLEKHB1, PKD1, AK1, MOAP1, ZNF285, PSMD4, TNFRSF10C, CMBL, GGCT, TUBB3, LRP4, ATF7, SLC48A1, GLIPR2, GLP2R, RERE, SNX3, PEX6, ZNF625, WWOX, GALNTL5, TMEM60, ARHGAP30, BRD4, GNPDA1, SH3GLB2, ULK3, MAX, TRIM22, PPP4C, HEXIM1, NPM2, BCAR3, ICA1L, LTBP3, SHC1, NLRP3, MANF, PRKCB, GRIN2A, PIP5K1C, SLC35B4, COPS7B, AK7, NME1, VWA5B2, TRIM5, CFAP68, ARHGAP27, APBB2, GNAQ, POLE3, IFRD1, CHID1, CNRIP1, KREMEN1, RAB13, PITPNC1, RYR3, GOLGA6L9, TRERF1, RNF141, PDYN, AGAP2, FOXK2, POP4, DNAH5, OTUD3, ATP1B3, ITGAM, ATP2A2, MON2, PWWP2A, GXYLT1, ZNHIT2, ZKSCAN3, PARP15, INSIG1, LEO1, PITPNM3, PLD1, ZNF195, KIF7, ZNF544, SHANK1, KIF1C, CPLX1, FKBP11, TYW2, ALG9, HGSNAT, USP28, PRPF39, HSD11B1L, SBF2, FMO5, IFT81, EPHA3, TRIM34, TRIOBP, DLGAP4, CEP78, MYH10, FUT8, VPS35, DAPK1, STXBP5L, NAGPA, SIRAL1, CNN3, FSCN1, SNX21, PIK3IP1, OTUD7B, TMEM18, ZNF326, POM121C, TBC1D12, IRAK1, NFE2L1, TRIM6, RASGEF1A, BEST1, PRICKLE2, B9D1, SMARCD3, KIF6, BMP8A, MYD88, POLK, PJA1, TRIM37, IPO5, CYTH1, TXNIP, PAQR6, KCNH4, MAPT, TMEM14A, ST6GALNAC5, RNF212, DKK3, MYT1L, PRRX1, SH3BP5, JRK, CENPK, GNAI2, TLR8, SPRY2, SLC2A5, BMP7, JAKMIP1, PLCH2, SERPINB9, PTPN5, SORT1, ARRDC1, IGFL4, GSN, DNAJC12, TXLNA, SLC41A2, POLD4, ACSS2, PPP1R9B, DDAH1, RNASEH2C, CAMK2N1, RABEPK, ATP6V1G1, CDKN1A, AP4S1, DOCK3, ZNF692, KHDRBS1, FAM151B, GLB1L3, PAMR1, PIGQ, BSCL2, PM20D2, RFC1, FGFR2, DDT, RLBP1, TNKS2, LGALS1, EFNA1, PMM1, POP7, ARHGAP23, PDS5B, PSMD2, ZNF154, ARK2C, ALDH3B1, VPS37C, RNF207, CCDC106, SPOCK2, STK38L, KCNA1, UBE2L3, GABARAPL1, ANKRD16, LZTFL1, CDK5R2, SNN, GGT1, POPDC2, DDHD2, KCNK12, FKBP4, IL17RD, DHX58, SAMD13, MOCS3, GPN1, NTM, ZNF135, ELL2, ARF1, ARHGEF10L, FOXN2, PON2, MBTD1, PARP2, TFPT, ANKRD13D, DLGAP3, MOG, PEX26, FILIP1, TMEM218, IL27RA, KRT19, OTOA, C2CD4C, BCR, NT5C2, UBE2M, FBXO9, RNPS1, DBNDD2, ZNF517, SNRPD3, ANGPTL2, CACNA1D, TOLLIP, MLF2, ZNRF3, ARHGEF18, LIN7C, RNF167, LGALS4, ARL3, ZNF346, NFIB, TMEM81, KCNC4, EIF4E1B, CHPF, TIPRL, XRCC1, NLRP2, PRKAR2B, ZNF251, LRGUK, AKAP12, SYNGR1, LIMCH1, ARL4D, HRK, KCNMB1, HELLS, ITGA2, TMEM145, MOB2, CPNE2, BCAR1, ATP1A1, DBN1, PAQR8, GPR137, TRIM3, LARP1, ZNF536, NOC4L, MED11, GNAI1, TLCD1, MAP7D1, LIPA, CNKSR1, DCP1B, FAS, DNAJC5, MUS81, ASPA, RASAL1, HMGXB4, ZNF382, SCD, SNTB2, EI24, HOMEZ, PCDHGA7, CENPT, CACNG6, MCF2L2, PFKP, RAB3IL1, LRFN2, ADD2, MT1A, ABCA2, FTL, CIMAP1D, ZNF619, ARPC2, OTUB1, FGFR3, PRKAR1B, NOVA2, OBSL1, TUSC2, HAAO, RAC2, GPR176, SUMO3, AGRN, SCMH1

Column: Supplemental_Table_S12.xlsx-Entire_Gene_List-Transcription_Factor
Genes (81): ATF2, CLOCK, KLF9, FOS, NR6A1, ATF7, ESR1, VEZF1, CTCF, DRGX, CREB3, ATOH7, BCL6, ESRRB, PKNOX2, POU6F2, BACH1, CREB3L4, ASCL1, FOXG1, NFIB, MEIS2, FOXN3, JUN, CENPB, CEBPA, FOXO3, EBF1, BARX2, E2F3, CEBPG, MAF, ETV1, EHF, BHLHE41, ARNT2, LHX2, AR, BHLHE22, E2F4, CREB3L1, ZEB1, BATF3, CUX1, ELF1, E2F6, ELF2, ATF3, CEBPB, ETV6, BHLHE40, ARNT, FOSL2, CREB1, EGR3, RORA, TCF4, BCL6B, FOXP1, DMRTA2, NFIC, GLIS3, ETS1, ATF6, ARGFX, CEBPD, EGR1, BACH2, HSF1, MEF2C, JUND, KLF15, FOXK1, ALX3, CREM, E2F1, MEF2A, BATF, CUX2, ATF4, DBP
